Paper: PMC8351597
Source: Rummagene, which extracts columns of genes from supplementary tables. Genes are given as human symbols even where the study used another organism, and not in the table's order.

Column: Table_4.xlsx-Sheet1-201_Co-expressed_genes_of_SPINT1_and_SPINT2
Caption: and a total of 201 common co-expressed genes were obtained ( Figure 8A and **Table S4**)  Click here for additional data file
Genes (201): AAMP ABHD11 ABL2 ACAP2 ACSL4 ALDOA ANKRD12 ANKRD44 AP1M2 AP1S2 ARHGAP28 ARHGAP31 ARHGAP8 ARHGEF16 ARL10 ARRDC1 ASAP1 ATG101 ATG4C ATM ATP10D ATRX BAD BCAP31 BICDL2 BTAF1 C11orf52 C1orf122 C1orf210 CACFD1 CAMSAP3 CBL CBLB CCDC88A CD151 CEP162 CEP170 CEP192 CEP85L CLDN3 CLDN4 CLDN7 CLMP CLTB CNTRL COMTD1 COX8A CPED1 CPTP CRB3 CREB1 CSGALNACT2 DBNDD1 DDRGK1 DNAJB2 DOCK10 DOCK11 DOCK4 ECI1 ELF3 ELMO3 EPCAM EPHA1 EPS15 EPS8L1 EPS8L2 ESRP2 ETS1 EVPL FAM110A FAT4 FLRT2 FMNL3 FOXN2 FOXN3 FXYD3 GFUS GIPC1 GIT2 GLIPR1 GNB2 GNG2 HAS2 HGF HPS5 HYCC1 IGSF8 INPP4A ITGA4 JUP KCNT2 KDF1 KIDINS220 KLF12 KLHL20 KMT2A KRT18 KRT19 KRT8 LLGL2 LMAN2 LRPAP1 LSM11 LSR MAGIX MARVELD3 MBNL1 MCRIP2 MEF2C MRPL41 MTR MVK NHSL3 NIN NPAT NR2F6 NUDT22 NUP160 OTUD4 OVOL2 PAG1 PAK4 PAPOLG PCDH18 PCNX1 PEAK1 PIKFYVE PKP3 POR PPDPF PPP1R12A PPP4C PPWD1 PRR15L PRRG2 PRSS22 PRSS8 PTAR1 PTPA PWWP2B QKI RAB11FIP2 RAB1B RAB25 RAB8B RASSF7 RBBP8NL RGL1 RHBDD2 RUNX1T1 SACK1H SACS SEC23A SENP7 SERF2 SERINC2 SGTB SH2B3 SLC16A7 SLC25A10 SLC35B4 SLC75A1 SLIT2 SMCHD1 SNRK SPINT1 SPINT2 SSH1 ST8SIA4 STK4 STUB1 STX2 STXBP2 SYNE1 SYNE4 SYNGR2 TCF4 TEAD1 THEM6 TIMM17B TJP3 TLR4 TMC4 TMED3 TMEM125 TMEM141 TMEM54 TMUB1 TRPC1 TRPT1 TSTD1 UQCC3 VAMP8 WDR36 WIPF1 XRN1 ZDHHC12 ZEB2 ZNF354B ZNF660 ZYG11B

Column: Table_5.xlsx-Sheet1-Unnamed_1
Caption: CLDN3, CLDN4, EPCAM, PKP3, KRT19, KRT8, KRT18, PRSS8, and RAB25 ( Figure 8C and **Table S5**)  Click here for additional data file
Genes (10): CLDN3 CLDN4 CLDN7 EPCAM KRT18 KRT19 KRT8 PKP3 PRSS8 RAB25
